Paper: PMC11265105
Gene lists read by software from the paper's tables and supplementary files (Rummagene). Names were converted to human gene symbols, whatever the organism studied; row order is not kept.

Column: 12967_2024_5472_MOESM2_ESM.xlsx-Sheet1-Unnamed_1
Genes (98): MT-ND4L, PKN2, RPL4, HBB, TSC22D3, ACTB, SMCHD1, HES4, RPL7A, CCNL1, YBX1, CALM2, EIF3L, PNRC1, ATP6V0C, HLA-DPA1, CD52, RPS21, LSP1, CNN2, RETN, IRF7, REL, RPL39, VMO1, RPL3, RPL15, OASL, PABPC1, NBPF26, RPS4X, HLA-DQA1, PPDPF, IQGAP1, NHERF1, GNB2, DUSP1, RIN1, VIM, TPT1, RPS2, EEF1A1, EEF2, EEF1G, UQCR11, GAPDH, NPM1, LGALS2, RPL10A, CD68, SLC25A5, TMEM176B, EIF2AK2, EIF1, MT-ND6, AAK1, RBM3, HLA-DPB1, NUDT2, ACTG1, PAG1, RPL5, HSPB1, WARS1, NACA, RACK1, FXYD5, EVI2B, AOAH, RPS28, CITED2, EML4, DDX3X, RPL7, SMG1, MT-ATP8, RPS3A, EIF3F, GSTP1, PSME2, TMEM176A, EEF1B2, UHMK1, NBPF19, ALDOA, OGA, RPS6, BIN2, WSB1, TKT, LGALS3BP, OLFM1, JUN, RIPOR2, CEBPD, SLC25A6, KLF2, CCNI

Column: 12967_2024_5472_MOESM2_ESM.xlsx-Sheet1-Unnamed_9
Genes (100): RPL27A, TIMP1, IFI6, APOBEC3A, MIF, MX1, MT-ND4, CD63, AP2S1, RPL35, NDUFB11, FTL, IFITM3, CKLF, RPL36, RPS26, OASL, PFDN5, ADISSP, PPBP, ERAP2, NDUFA11, JUN, RNF181, MNDA, DYNLL1, IFIT3, ROMO1, MS4A4A, RPL27, RPL37, SH3BGRL3, PHPT1, TMEM258, ATP5MJ, RPS19, NAGK, IFIT1, IFIT2, BCL2A1, POLR2L, PF4, UBL5, RPLP2, COX6A1, UQCR11, MT2A, COX8A, TUBB1, TOMM7, RPS15, RPS28, TMSB10, IFITM1, S100A9, IFI44L, BST2, CLU, ISG15, S100A10, CRIP1, S100A8, IFI35, RPS11, NDUFS5, HCST, RPL39, S100A6, UBA52, TYROBP, CD14, RPS18, COX7C, IGSF6, SERF2, COX6B1, COX5B, CALM1, RPL28, RPLP1, LY6E, UQCRH, NRGN, EMP3, VAMP8, BLOC1S1, OST4, RPL36A, UQCRQ, LY96, OLFM1, HERC5, RPL38, KRTCAP2, RPS27L, LGALS1, SSR4, PSME2, CAVIN2, NOP10

Column: 12967_2024_5472_MOESM2_ESM.xlsx-Sheet1-Unnamed_17
Genes (100): LGALS2, BRI3, FCGR1A, DUSP2, C1QC, LAP3, ZYX, CD36, RPL41, TMSB4X, PLAC8, RAB32, PCBP1, HLA-DPA1, CIMAP1B, HLA-C, UBE2L6, JUNB, LGALS3BP, MAP2K2, TUBA1B, H1-10, KLF2, NFKBIA, DUSP1, TYMP, HLA-DPB1, C1QB, TNFSF13B, VAMP5, ISG15, FCN1, EGR1, NCF1, CD68, ORAI1, TNFSF12, SERPING1, COTL1, CD63, MT-ND3, GBP5, SELL, SRGN, TAF10, IER2, IER5, GNAI2, LGALS9, GLUL, KLHDC7B, IFITM3, AP1S2, IRF7, LY6E, CD74, ZFP36, CXCL10, WARS1, PLEKHO1, CTSZ, HES4, MS4A6A, SULT1A1, S100A8, HMGN2, FOS, GRN, IFI44, HLA-DQB1, C1QA, MT2A, GLRX, CDKN2D, PLSCR1, IFI6, ZFP36L1, XAF1, ISG20, IFI30, IFI44L, LILRB4, OAS3, EFHD2, MX1, ARF6, HLA-DRA, IFIT3, EPSTI1, HLA-DRB1, IFITM1, STAT1, RHOB, IFI27, BLOC1S1, RSAD2, MX2, PTP4A2, IFIT1, MS4A4A

Column: 12967_2024_5472_MOESM2_ESM.xlsx-Sheet1-Unnamed_25
Genes (98): PPDPF, MT-ND4L, REX1BD, BRI3, NR4A1, MAP2K2, MT-ND1, DIP2B, STXBP2, RPL36AL, PCBP1, ABRACL, GRK2, RPS27, FCGR3B, EEF1A1, ADK, SPI1, MT-ND3, EEF1G, CFD, GNG2, CERT1, DOCK10, PET100, RPS3A, VPS35, ZBTB7A, KLF4, CCNH, FAM89B, SYT17, RBM39, UTRN, CUX1, RHOC, FPR1, ADA2, MT-CO3, SULT1A1, VPS4B, GNB2, HLA-B, MT-CO2, HES4, CDKN1C, RAC2, PPP1CA, TUBA1A, LTA4H, CEBPB, SH3BP1, JUNB, FAM110A, LILRA2, CHST2, MT-ATP8, RHOB, DUSP5, LYPD2, MT-CO1, SHISA5, IER5, LSP1, LYZ, CSTB, HLA-C, CSK, SRM, ICAM3, PPP4R2, S1PR4, H2AC19, RPL3, PKN1, EEF2, RBM38, GRK6, GSTP1, SECTM1, MT-ATP6, TTC17, RNPEP, TGFB1, MT-CYB, NEURL1, SYTL1, MTHFS, PCBP2, ARRB2, PHF3, HSPB1, SRSF11, SOX4, TKT, TUBA1B, COTL1, POLR1D

Column: 12967_2024_5472_MOESM2_ESM.xlsx-Sheet1-Unnamed_33
Genes (96): AOAH, IRAK3, DOCK8, KMT2C, DAPK1, MBP, SF3B1, KLF6, C9orf72, TUT7, UTRN, DUSP1, NIN, RSRP1, AKAP13, TGFBR2, EML4, NKTR, LNPEP, RIC1, GNLY, CELF2, ITGAX, HBB, JAK2, FGD2, ATG16L2, ITGA4, TCF7L2, CD46, HNRNPU, RNF144B, IL10RA, ANKRD44, FOS, WASHC4, MCL1, CCNL1, RIPOR2, AHNAK, JMJD1C, DDX17, WSB1, ZEB2, NOTCH2, MTSS1, MEF2A, TMPO, PTPRC, LYST, OGT, SMCHD1, NEDD9, MACF1, HNRNPA2B1, TMEM131L, IPMK, STK17B, RAP1GAP2, MBNL1, RNF149, DDX5, SSH2, DPYD, AGTPBP1, SFPQ, STX16, FRY, NFKBIZ, PAG1, DOCK2, GPCPD1, EIF4G2, PELI1, FOXP1, BACH1, ARGLU1, DOCK5, EP300, STK38, STK4, IKZF1, IQGAP1, MAP3K1, VPS13C, DMXL2, USP15, FCGR2B, ADAM10, RBM39, MCTP1, PTBP3, VCL, TSC22D3, WDFY2, DDX3X

Column: 12967_2024_5472_MOESM2_ESM.xlsx-Sheet1-Unnamed_41
Genes (97): RPL21, FAU, GIMAP7, RPL41, HLA-DPA1, NDUFA3, RPS5, TMA7, PPM1N, COX17, RPS10, RPL11, CKB, COX7A2, RPL38, RPL35A, VMO1, PET100, SMDT1, RPL28, TMEM258, PARK7, UQCR11, HLA-DQB1, SIRPB1, TNFSF10, CRIP1, C1QB, NDUFB1, RPL36, ITM2B, TSTD1, RACK1, RPS27, DDX18, HSP90AB1, RPS28, RPL34, NDUFB4, RPL36A, RPL37A, C12orf57, SLC31A2, RPL32, RPS29, RPS19, RPL31, ANXA1, IFITM2, RPL30, NOP10, RPS15A, RPS13, HLA-DRB5, IFITM3, CARD16, RPS21, OST4, VAMP5, MS4A7, S100A6, IFI30, H3-3A, RSBN1L, FCER1G, RPL10, PLAAT4, LAMTOR4, ATP5MF, TOMM7, GBP5, TYROBP, IGSF6, ICAM3, UQCRQ, BCL2A1, RPL5, KRT10, UBL5, POLR1H, HSPB1, ATP5ME, RPL39, ATP5F1E, MGST3, RPS7, CSTB, RPS16, LST1, BEST1, RPS27L, RPS8, C1QA, SNRPD2, COMMD6, VPS28, GPX4
